Source: Rummagene, which extracts columns of genes from supplementary tables. Genes are given as human symbols even where the study used another organism, and not in the table's order.

Genes (209): ABHD14B, ACAN, ACVRL1, ACY1, ADAM8, ADAMTS16, ADAMTSL2, ADH1B, AFM, AGR3, AGRN, AGXT, ALDH3A1, ALPP, APOA1, APOC1, ART3, ASS1, BPIFB2, C19orf12, C1orf56, C6orf58, CA11, CA14, CA6, CBS, CCL17, CCL21, CCL22, CCL4, CCL7, CCN3, CD27, CD274, CD276, CD300LG, CD5, CD5L, CD80, CD83, CDCP1, CEACAM5, CEACAM6, CES1, CFB, CFHR5, CLEC10A, CLEC4G, CLEC5A, CLMP, CNTN3, COL24A1, COL6A3, COLEC12, CR1, CRHBP, CRISP2, CRLF1, CSF1, CST3, CST7, CSTB, CTSD, CXCL17, DCC, DCUN1D1, DDC, DDR1, DLL1, DPP10, ECHDC3, EDA2R, EFEMP1, EFNA1, EFNA4, ELN, ENO3, FABP4, FASLG, FCN1, FETUB, FGF19, FGFBP2, FGL1, FLRT2, FOLR1, FURIN, GALNT5, GCHFR, GDF15, GDF2, GFRA1, GGH, GLRX, GOLM2, GSTA1, GSTA3, HAVCR1, HAVCR2, HEG1, HEPH, HGF, HRC, HS6ST1, ICAM1, IFI30, IGDCC4, IGFBP4, IGSF21, IL19, IL1RN, IL22, IL2RA, IL6, IL7R, ITGA5, ITIH3, JCHAIN, KLHL41, KLK11, KLK4, KRT19, L1CAM, LAMP3, LCAT, LGALS9, LGMN, LILRA5, LMNB2, LRG1, LRIG1, LTA4H, MAMDC4, MMP12, MMP9, MSLN, MZB1, NDUFS6, NEB, NECTIN4, NELL1, NFX1, NINJ1, NOS3, NPC2, OCLN, OGN, OMG, OSM, PGA4, PGF, PGLYRP1, PIGR, PLAUR, PON1, PON2, PRL, PROC, PRSS22, PRSS8, PTK7, PTPRB, RECK, RNASE1, RNASE6, SCGB1A1, SCGB3A1, SDC1, SERPINB8, SEZ6L2, SFTPA2, SIGLEC10, SLITRK1, SMAD5, SORD, SPESP1, SPINK2, SPINK6, SPINT1, SPTBN2, ST6GAL1, TFF2, TIMD4, TIMP1, TLR3, TNFRSF10A, TNFRSF10B, TNFRSF10C, TNFRSF13C, TNFRSF14, TNFRSF19, TNFRSF1A, TNFRSF1B, TNFRSF6B, TNFRSF9, TNFSF13B, TNFSF14, TPK1, TREM2, TTR, UPB1, VNN2, VSIG2, VWA1, VWC2, WASL, WFDC12, WFDC2, WIF1
Column: supplemental_table_new_zsaf159.xlsx-TableS7-Table_S7_Analysis_of_protein_mediators_in_current_night_shift_work_and_lung_cancer_risk_N_23_773

Paper: PMC12351265
